Paper: PMC7933820 (part 4 of 4)
Gene lists read by software from the paper's tables and supplementary files (Rummagene). Names were converted to human gene symbols, whatever the organism studied; row order is not kept.

Column: EMMM-13-e13257-s005.xlsx-large_cluster_4-Gene_Names
Caption: with the Gene ontology (GO)‐term “extracellular exosome” as well as other significant terms (Dataset **EV4**)  Dataset EV4  Click here for additional data file
Genes (277): A1BG, A2ML1, ABHD14B, ACAA2, ACE2, ADAM22, ADIPOQ, ADK, AGRN, AGT, ALDH6A1, AMN, ANGPTL2, ANGPTL3, ANGPTL6, ANTXR1, ANXA13, AOC1, AP1B1, AP2B1, APCS, APEX1, APOA4, APOD, APOM, ARHGAP1, ARPC3, ARSB, ARSF, ART4, ASAH1, B4GALT1, BCHE, BLVRB, BPGM, BPNT1, BPNT2, BST1, C1R, C4A, C4B, C4BPB, C8G, C9, CA1, CACNA1H, CAPN7, CASP14, CD14, CD151, CD93, CETP, CFD, CHCHD3, CHIT1, CILP2, CLN5, CLSTN3, CNDP1, CNTFR, COL15A1, COL18A1, COL6A2, COL6A3, COPB2, COTL1, CP, CPA4, CPB2, CRTAC1, CST3, CST6, CTSA, CTSC, CTSH, CTSO, CTSV, CTSZ, DAG1, DDAH1, DDR2, DHX9, DPP7, DPT, DSC1, DSG3, EAPP, EEF1G, EFEMP2, ENOPH1, ENPEP, ENPP4, ENPP6, ENTPD5, EPHA1, EPHA7, EPHB4, ERP44, F12, F9, FABP1, FABP2, FABP3, FABP4, FAHD1, FAM171A1, FAM3C, FCGRT, FETUB, FGL1, FLRT1, FUCA2, GALC, GALM, GALNS, GALNT7, GBA1, GLB1, GLRX, GLTP, GM2A, GMFB, GMFG, GMPR2, GP5, GPLD1, GPX3, GSN, GUCA2B, HABP2, HLA-A, HLA-B, HLA-C, HLA-DRB1, HPD, HPN, HPX, HSPD1, HYOU1, IGFALS, IGL, IL1RAP, INHBC, ISLR, ITGAV, JAML, JCHAIN, JMJD8, KCNQ2, KCTD12, KDM4C, KIR2DL3, LAMB1, LBP, LGALS1, LGMN, LMAN1, LUM, LYPLA1, MAN2B1, MAN2B2, MANEA, MB, MFGE8, MLEC, MMP16, MMRN2, MOGAT2, MPST, MTURN, MYOC, NAAA, NAGA, NAPSA, NAXE, NDRG2, NEBL, NEU1, NPEPPS, NRP1, NRXN3, NUDT1, OGFOD3, OGN, OLA1, OSMR, OTUB1, PDCD6, PEBP4, PF4, PFN1, PFN2, PGA3, PGC, PGLS, PGLYRP1, PGLYRP2, PIGR, PILRA, PLA2G15, PLAT, PLD3, PLG, PLIN3, PNPLA8, POTEJ, PPIC, PPP2R5A, PRCP, PRH1, PSME1, PTGR1, PTGR2, PTPA, PTPRM, PTPRS, PYCARD, QPRT, RAB4A, RBBP9, RBP2, RBP4, RECK, RFC4, RIDA, RNASET2, RPL3L, RPL8, RPS19, SAMM50, SCGB1A1, SCIN, SCRN2, SERINC3, SERPINA1, SERPINA3, SERPINA4, SERPINA6, SERPINA7, SERPINC1, SERPINF1, SERPINF2, SERPING1, SFPQ, SFRP1, SH3BGRL, SIGLEC14, SIPA1L1, SKP1, SLC13A3, SLC22A2, SLC22A6, SLC39A5, SLC3A2, SLC4A4, SLC6A8, SLIT1, SMPD1, SMPDL3A, SOD2, SPAG9, SPP2, STAB2, SUMF1, TEC, TMED9, TMEM106B, TPP1, TPT1, TTR, TXN2, UCHL1, URB1, VPS25, VTN, WNK1, ZDBF2

Column: EMMM-13-e13257-s005.xlsx-small_cluster_1-Gene_Names
Caption: with the Gene ontology (GO)‐term “extracellular exosome” as well as other significant terms (Dataset **EV4**)  Dataset EV4  Click here for additional data file
Genes (11): CAB39, CLU, DDB1, EFHD2, HPGD, LSR, MUC5AC, PDCD10, PSMA5, RAB14, YES1

Column: EMMM-13-e13257-s005.xlsx-small_cluster_2-Gene_Names
Caption: with the Gene ontology (GO)‐term “extracellular exosome” as well as other significant terms (Dataset **EV4**)  Dataset EV4  Click here for additional data file
Genes (16): AKAP9, BANF1, C5, CC2D1A, CD84, CDH3, FCGR2A, LILRA1, LILRB1, LY6G6F, MAOB, OR5K4, PARD6B, SELL, SHBG, TLN1

Column: EMMM-13-e13257-s005.xlsx-small_cluster_3-Gene_Names
Caption: with the Gene ontology (GO)‐term “extracellular exosome” as well as other significant terms (Dataset **EV4**)  Dataset EV4  Click here for additional data file
Genes (5): CCT8, HNRNPA1, HSPA2, IQGAP1, MYO1D

Column: EMMM-13-e13257-s005.xlsx-small_cluster_4-Gene_Names
Caption: with the Gene ontology (GO)‐term “extracellular exosome” as well as other significant terms (Dataset **EV4**)  Dataset EV4  Click here for additional data file
Genes (10): AIFM1, DSTN, ITGB3, MAF1, PSMD2, RPSA, SNX2, SSB, STIP1, TNR

Column: EMMM-13-e13257-s005.xlsx-small_cluster_5-Gene_Names
Caption: with the Gene ontology (GO)‐term “extracellular exosome” as well as other significant terms (Dataset **EV4**)  Dataset EV4  Click here for additional data file
Genes (12): B3GNT3, BPIFB1, BPIFB2, FCGBP, KRT19, KRT7, KRT8, MUC5B, OLFM4, PRDX4, SCGB1D2, TCN1

Column: EMMM-13-e13257-s005.xlsx-small_cluster_6-Gene_Names
Caption: with the Gene ontology (GO)‐term “extracellular exosome” as well as other significant terms (Dataset **EV4**)  Dataset EV4  Click here for additional data file
Genes (9): ARSA, EPDR1, PCYOX1, SLC25A3, SYPL1, TM7SF3, VDAC1, VDAC2, VDAC3

Column: EMMM-13-e13257-s005.xlsx-small_cluster_7-Gene_Names
Caption: with the Gene ontology (GO)‐term “extracellular exosome” as well as other significant terms (Dataset **EV4**)  Dataset EV4  Click here for additional data file
Genes (100): AGBL3, AHNAK2, AHSG, ALCAM, ATOX1, AZGP1, B2M, BIN1, BOLA2, BTNL3, CADM3, CALR, CANX, CD209, CD300LF, CDH11, CDH15, CDH16, CDH5, CFHR1, CFHR2, CLEC14A, CLMP, COCH, CXADR, CZIB, DCBLD1, DDAH2, DKK3, DSC2, DSG2, EFEMP1, EFNA4, EFNB1, ENDOD1, ENG, EPHA10, EPHA4, F11R, FBLN7, FOLR2, FRZB, FUBP1, GP1BA, GPA33, GPR180, GUCA2A, HSPG2, IFNAR2, IFT25, IGLL1, IGSF8, IL1R2, IL6R, KLRB1, LAG3, LCN1, LILRB4, LMAN2, LRG1, LRRTM2, LYVE1, MAMLD1, MANSC1, MASP1, MASP2, MIA3, MSLN, MYDGF, NCAM2, NECTIN2, NID1, OMD, ORM1, ORM2, PAK2, PCDH12, PCDH19, PCDHGC5, PCOLCE, PI16, PIAS4, PLGLB1, PTGDS, PTPRF, PTPRG, REG1A, RGMA, SIGLEC1, SLAMF8, SLITRK1, SLITRK5, TAX1BP1, TCF24, TOR1AIP1, TREM2, UNC5C, URM1, VCAM1, VSIG4

Column: EMMM-13-e13257-s005.xlsx-small_cluster_8-Gene_Names
Caption: with the Gene ontology (GO)‐term “extracellular exosome” as well as other significant terms (Dataset **EV4**)  Dataset EV4  Click here for additional data file
Genes (6): AOX1, DBNL, KRT18, NECTIN1, PAXX, PRG2

Column: EMMM-13-e13257-s005.xlsx-small_cluster_9-Gene_Names
Caption: with the Gene ontology (GO)‐term “extracellular exosome” as well as other significant terms (Dataset **EV4**)  Dataset EV4  Click here for additional data file
Genes (5): ATP5F1A, MDH2, PADI4, SH3GL1, SPTAN1

Column: EMMM-13-e13257-s005.xlsx-small_cluster_10-Gene_Names
Caption: with the Gene ontology (GO)‐term “extracellular exosome” as well as other significant terms (Dataset **EV4**)  Dataset EV4  Click here for additional data file
Genes (43): ABCC2, ANGPTL1, ART3, ASGR2, BTD, C16orf89, C1S, CAMP, CCT3, CHI3L1, CILP, CLSTN1, COMP, CPQ, CPZ, CRABP2, CTSL, ENPP2, EPHA2, GCHFR, GLG1, GNS, IGFBP6, LCN2, LGALS3, LGALS9, LYZ, NID2, NPC2, NPR3, NT5C, NUTF2, PAFAH1B3, PCDHGA2, PLBD2, PRSS2, RAB4B, RBKS, SIAE, TGFBR3, TMED4, TSLIG1, VCAN

Column: EMMM-13-e13257-s005.xlsx-small_cluster_11-Gene_Names
Caption: with the Gene ontology (GO)‐term “extracellular exosome” as well as other significant terms (Dataset **EV4**)  Dataset EV4  Click here for additional data file
Genes (6): AARS1, CD38, CLUL1, NPC1L1, NQO1, TXNL1
